Source: Rummagene, which extracts columns of genes from supplementary tables. Genes are given as human symbols even where the study used another organism, and not in the table's order.

Genes (413): ABCC3 ABTB2 ACP6 ACSL5 ACTB ACTL6A ACTN4 ADAP1 ADM ADORA2B ADSS2 AHNAK2 ALDOA ANKRD22 ANLN ANXA10 ANXA2 ANXA3 AP1S3 AP3M2 APLP2 APOL1 ARFIP1 ARHGAP21 ARL14 ARL6IP1 ARL6IP6 ASAP2 ASPHD2 ATG16L1 ATIC B3GNT3 B3GNT5 B4GALT4 BAIAP2L1 BATF BCAS1 BCL2L15 BCLAF3 BHLHE40 BIK BLZF1 BMP4 BPNT1 BTBD10 C19orf33 C1GALT1 C1orf116 CA9 CAMK2N1 CAPG CAPN2 CAPN5 CASP8 CAST CBLC CCDC68 CCNE1 CD58 CDC25C CDC42BPB CDCA8 CDCP1 CDH3 CDK7 CDS1 CEACAM1 CENPE CENPI CEP72 CGN CHMP5 CHRNA5 CKS2 CLDN12 CLDN23 CLIC1 CLIC3 CLTB CMTM6 CNNM4 COL17A1 COQ10B CORO2A CPNE8 CPOX CREG2 CRIP1 CSTB CTNNA1 CTSE CTTN CXorf38 CYP2C18 CYP2S1 DGKH DGUOK DIAPH1 DNAH2 DNAJA4 DNASE1L1 DNM2 DNTTIP1 DOCK5 DOK4 DUS4L E2F7 EBP ECT2 EFNA4 EFNB2 EGLN3 EIF2AK2 ELF3 ELF4 ELOVL6 ENO2 EPB41L1 EPHA2 EPS8L1 EPS8L2 ESM1 ETHE1 EXOC1 EXPH5 FA2H FAM81B FANK1 FBXO34 FERMT1 FGD6 FHDC1 FHL2 FLNB FMN1 FOXL1 FOXQ1 FRMD5 FUT2 FUT3 FXYD3 GALE GALNT12 GALNT3 GALNT6 GAPDH GFUS GJB3 GNA15 GOLM1 GPATCH2 GPD2 GPR35 GPRC5A GPSM2 GREB1L GRHL1 GSDMB GTF2IRD1 H2BC21 H2BC5 HELLS HK2 HKDC1 HRH1 HS3ST1 HTATIP2 IFI27 IGF2BP2 IGF2BP3 IL1RAP IL1RN IL7 INAVA INF2 INPP4B IRAK2 IRF6 ITGA2 ITGA3 ITGA6 ITGB4 ITPR3 JRKL JUP KCNK1 KCNN4 KCTD5 KDM3A KIF13B KIF15 KLF5 KLF7 KRAS KRT16 KRT19 KRT8 LAD1 LAMA3 LAMB3 LAMC2 LDHA LETM2 LGALS3 LIMA1 LIPH LMO7 LPCAT2 LPCAT4 LRRC1 LRRC31 LRRC8A LRRFIP1 MACC1 MAL2 MALL MANBAL MBOAT2 MELK MET MGAT4B MGLL MICAL2 MICALL2 MKI67 MLKL MLPH MMP28 MNAT1 MPZL2 MST1R MTMR11 MUC1 MXD1 MYD88 MYEOV NEK2 NET1 NFE2L3 NHS NMU NQO1 NR1I2 NSDHL NUP62CL OASL OCIAD2 OIP5 OSBPL3 OXSR1 P2RY2 PAK1 PALB2 PARP3 PATL1 PCDH1 PCSK6 PDCD10 PELI1 PFKP PGM2L1 PHLDA2 PIAS3 PKM PKP3 PLA2R1 PLAC8 PLBD1 PLEC PLEK2 PLEKHA6 PLEKHA7 PLEKHM1 PLS1 PNPLA3 POC1B POF1B POLB PPARG PPP1R13L PPP1R1C PRKCI PRR15 PRRG1 PRRG4 PSEN1 PTK6 PTPN12 PTPN14 PTPRH PTPRR RAB25 RAB27B RAC1 RAD18 RAD51 RALA RAPH1 RBM41 REEP3 RHBDF1 RHBDL2 RHOF RHPN2 RIPK3 RNF149 RNF39 RPE RRAS RTP4 S100A10 S100A11 S100A14 S100A6 S100P SACK1B SACK1H SAMD12 SAMD9 SANBR SDR16C5 SEC14L2 SERPINB5 SFN SFTA2 SFXN3 SGPP2 SH2D4A SHROOM3 SIM2 SINHCAF SLC16A1 SLC2A1 SLC35A1 SLC35A2 SLC35F2 SLC44A4 SLC4A11 SLC5A3 SLCO4A1 SLK SMAD3 SMAGP SMURF1 SMYD3 SORD SPAG17 SPATS2L SPINT2 SQLE ST14 STIL STK24 STK31 STK39 STYK1 SULT1C2 SUMO1 SUN1 TAGLN2 TANC1 TAX1BP1 TCF7L2 TES TGFA TJP3 TM4SF1 TMC5 TMC7 TMEM141 TMEM182 TMEM44 TMEM45B TMEM92 TMOD3 TMPRSS4 TMTC2 TNFRSF10A TNFRSF10B TNFRSF21 TNIK TNS4 TOP6BL TRAK1 TRIM15 TRIM16 TRIP10 TRPM4 TSG101 TSPAN1 TSPAN15 TSPAN3 TSPAN5 TSPAN8 TTC9C TTLL5 TUBA4A TUFT1 TXN UBA6 UBC UEVLD USP54 VEZT VILL VSIG2 YOD1 YWHAZ ZDHHC3 ZDHHC7 ZMYND8 ZNRF1 ZWINT
Column: jciinsight-10-174264-s248.xlsx-Table_S9b-Unnamed_12

Genes (285): ABCA5 ABCA8 ABI3 ACACB ACADL ACAT1 ADAMTSL3 ADCY5 AIF1L ALDH5A1 ALKBH5 ALPL ANGEL1 ANGPTL1 ANKRD53 AOX1 APBB1 APOLD1 ARHGAP24 ARHGEF15 ASPNAT ASXL1 ATOH8 ATP1B2 ATP2A3 ATP5F1A ATXN10 BACE1 BACH2 BCL11A BCL2 BEX4 BTG1 BTG2 C16orf89 C22orf39 C6orf120 C6orf89 C7 CACNA1I CACNB2 CAMKK1 CAND2 CASKIN2 CAVIN2 CBFA2T3 CBX7 CCDC141 CCDC69 CCND2 CD300LG CD36 CDO1 CEP68 CERK CFD CIRBP CITED2 CLDN5 CLU CNOT6L CNTFR COL4A3 COPS3 CTNS CTSF CTSG CXCL12 CYB561D1 CYP39A1 CYYR1 DIPK1B DIRAS1 DIS3L DLG2 DNASE1L3 DPT DTNA DUSP22 DZIP1 ECHDC3 EDA EDNRB EGFL7 EIF3L ELAC1 ELL2 ELOVL2 EMCN EPAS1 EPM2A EXOC3L2 F8 FAM107A FAM117A FAM171A1 FAM184A FBLN5 FBXO9 FCN3 FGF10 FGFR1 FLT3 FOXN3 FREM1 FUNDC2 FXYD1 FZD4 GABARAP GATA2 GFRA1 GGA2 GHR GKAP1 GNG7 GPC3 GPR155 GPR162 GPS2 GSTA4 GYPC GZMM HAAO HDHD2 HERPUD1 HHEX HMGN3 ID4 IGFN1 IL11RA ISCA1 ITIH5 KANK3 KCNA2 KCNJ8 KCNK3 KCTD2 KIF26A KLB KLF13 KRABD3 KSR1 LCN6 LDHB LHX6 LMO3 LRRC2 LYVE1 MADCAM1 MAGEE1 MAN1A1 MAPK8IP1 MBP MGAT4A MMRN1 MOCS1 MOCS2 MPP1 MRO MTMR12 MYCT1 MYLIP MYRIP NAP1L2 NDST1 NGFR NPHS1 NPR1 NRSN2 NTRK2 NXF1 OGN OLFM1 P2RX1 PACSIN1 PAIP2 PALMD PBX3 PCDH17 PDCD4 PDE2A PDE3B PDGFD PDK4 PHF10 PI16 PID1 PKNOX2 PLCL2 PLIN4 PLTP PLVAP POLR3H POU6F1 PRKAR2B PTPRS PTX3 RAB11FIP3 RAB39B RABEP1 RAMP2 RAMP3 RASD1 RASIP1 REV3L RHBDL3 RHOBTB3 RIC3 RNF130 RNF167 ROBO4 RSAD1 RUNDC3B S1PR2 SAT2 SATB1 SCARA5 SCARF1 SCML2 SCN4B SDK1 SEC11C SEC63 SELENOP SEMA3G SEMA6A SETBP1 SFRP1 SGCE SGK1 SGSM2 SIDT2 SLC17A7 SLC1A2 SLC25A34 SLC25A42 SLC66A2 SLC6A16 SLIT3 SNTG2 SNX3 SOCS2 SRPX SSR1 ST6GALNAC6 STEAP4 SYNE1 SYNGR1 SYT15 TBC1D13 TDRD10 TENT5C TEX2 TF TGFBR3 TLL1 TMEM131L TMEM88 TMT1A TNNT3 TP53INP1 TPO TRARG1 TSPAN33 TSPAN7 TSPYL1 TSPYL2 TTC28 TXNDC15 UBE2G2 UBE2J1 USHBP1 USP2 VAMP2 VAV3 VIPR2 WASF3 WDR37 WNT10B XBP1 ZBTB40 ZFP3 ZHX3 ZSCAN2 ZZEF1
Column: jciinsight-10-174264-s248.xlsx-Table_S9b-Unnamed_14

Genes (47): ADAM9 AP1S3 AREG ATIC B4GALT5 CCNE1 CMTM6 CORO2A DOCK5 DUSP6 ELOVL6 EPHA2 ERCC6L EREG GALE GALNT12 GALNT3 GCNT3 GPRC5A HCCS HK1 IL1A ITGA3 ITGA6 LRP8 MLKL PCSK6 PERP PHLDA2 PLAUR PNP POC1B SGMS2 SLC16A1 SLC20A1 SLC2A1 SLC9A2 SLCO4A1 SLK SPRY4 STK39 TDRD7 TGFA TMEM171 TNFRSF10B TUBA4A UPP1
Column: jciinsight-10-174264-s248.xlsx-Table_S9b-Unnamed_17

Genes (23): ACADL ARID1B ATXN10 CSF1 DUSP16 EPHX1 FOXN3 FOXO3 GABARAP GFRA1 GLS2 LRPAP1 MBD1 PBX1 PDCD4 PDK2 PDK4 PNRC1 RHOBTB3 RTN4RL1 SLC25A45 TTC28 ZMYND11
Column: jciinsight-10-174264-s248.xlsx-Table_S9b-Unnamed_23

Genes (199): ACOT9 ACSL5 ADAM9 ADAP1 AGPAT5 AGR2 ANKRD22 ANKRD27 ANLN ANTXR2 ANXA10 ANXA2 ANXA3 AP1S3 AREG ARF6 ARHGAP11A ARHGAP26 ARPC5L ASAP2 ATIC AURKA B4GALT4 B4GALT5 BARD1 BAZ1A BCAR3 BCAS1 BCL2L1 BLZF1 BPNT1 CAPG CASP8 CBLC CCNA2 CCNE1 CDC6 CDCA2 CDCA4 CDCA7 CDCA8 CDK1 CEACAM1 CENPK CENPW CEP55 CEP72 CLTB CMTM6 COQ10B CORO2A DHCR24 DHCR7 DOCK5 DTYMK DUSP6 DUSP7 E2F7 E2F8 EIF6 ELOVL6 EPHA2 EPS8 ERCC6L EREG ERMP1 FANCA FOXL1 GALE GALNT12 GALNT3 GART GCNT3 GJB3 GPD2 GPR35 GPRC5A GSS GYS1 HCCS HDGF HK1 HMGCS1 HNRNPAB HS3ST1 IL1A IL1R2 IL1RN ITGA2 ITGA3 ITGA6 KCNN4 KCTD11 KCTD5 KIF2C KNTC1 KRT18 KRT7 KRT8 LMNB1 LRP8 MAPK6 MBOAT1 MCM2 MCM4 MELK MLKL MPHOSPH6 MPZL3 MVP NCAPG NCAPG2 NDC80 NLN NPC1 NRIP3 NSDHL P2RY2 PATL1 PBK PCSK6 PERP PHLDA2 PLAT PLAUR PLEC PLEK2 PLEKHA7 PLK4 PLS1 PNP POC1B POLE2 PPARG PPME1 PPP4R1 PRC1 PRIM2 PRRG4 PSMB3 PSMD14 PTPRR RAB11A RAB25 RAD18 RAD51 RAD51AP1 RALA RAP2B RIPK3 RRM2 S100A14 S100A16 SERPINB5 SGMS2 SLC16A1 SLC20A1 SLC2A1 SLC35A1 SLC35C1 SLC4A11 SLC7A11 SLC9A2 SLCO4A1 SLK SMAGP SPRY4 SQLE SQOR STAMBPL1 STARD4 STEAP1 STK39 STYK1 TBC1D2 TDRD7 TFF1 TGFA TMEM141 TMEM171 TNFRSF10B TNFSF11 TNS4 TRIP13 TSPAN1 TSPAN8 TTC9 TUBA4A UBE2C UBE2K UBE2S UBE2T UPP1 VAMP3 WDHD1 WDR12 WFDC2 ZCCHC9 ZDHHC5
Column: jciinsight-10-174264-s248.xlsx-Table_S9b-Unnamed_30

Genes (87): ACADL ACADM ACAT1 ADAMTS10 AMIGO1 ANAPC5 ANGEL1 APLP1 ARID1B ASXL1 ATXN10 BACH2 BCL2 C6 CBX6 CEP68 CSF1 CTNS CXXC1 DUSP16 DZIP1 EIF4B EPHX1 F8 FAM120C FAM171A1 FLT3 FOXN3 FOXO3 GABARAP GABARAPL1 GFI1 GFRA1 GKAP1 GLS2 GPC3 GRIK5 HADH HMGN3 KCTD2 KLF9 KLHL13 LRPAP1 LRRC2 MAP1LC3A MAPK8IP1 MBD1 MBP MCCC1 MCF2L MYLIP NAGLU NFIA OGN OS9 PALMD PBX1 PCBP2 PCDHB5 PDCD4 PDK2 PDK4 PLTP PNRC1 POU6F1 PPIL2 PTPRS RBM5 RGN RHOBTB3 RNF167 RTN4RL1 SALL2 SELENOP SERPINI1 SLC25A45 SLC29A4 SLC38A10 SNRK STEAP4 TLE2 TSPAN7 TTC28 TXNDC15 WWOX YPEL1 ZMYND11
Column: jciinsight-10-174264-s248.xlsx-Table_S9b-Unnamed_35

Genes (437): ABHD14B ACOX2 ACSS1 ACVR1B ADAM10 ADAM17 ADAM22 ADAMTSL3 ADM ADORA2B ADRA1A ADRA1D AHNAK2 AHSA1 ALAD ALDOA ANXA1 ANXA2 AP2B1 APBB1 APOL1 AQP9 ARHGAP11A ARHGAP24 ARHGAP26 ARHGEF3 ARID3A ARL8B ASB16 ASPH ASPM ATL3 ATP1A2 ATP2A3 ATP2C1 AURKA B4GALT5 BCAR3 BCAS1 BCL2 BEGAIN BKGD BMAL2 BRF1 BRIP1 BTBD10 BTG2 BZW1 C1QL1 C5orf46 C7 CA11 CAB39 CACNB4 CADPS CALU CAPN1 CAPRIN2 CAST CBX1 CBX6 CCNA2 CCNB1 CCNB2 CCND2 CCNG1 CD109 CD2AP CDA CDH13 CDO1 CDYL2 CEBPA CECR2 CELSR1 CEMIP2 CENPE CENPF CEP55 CHAD CHN2 CHRD CIP2A CIRBP CLDN18 CLDN2 CNIH4 COL17A1 COL4A3 COL7A1 CORIN CREG2 CRY2 CST2 CSTF2 CTDSPL CTSE CTSF CTSS CXorf38 CYP2S1 CYTH1 DCBLD1 DCBLD2 DDC DDX60L DEPDC1 DEPDC1B DHRS9 DHTKD1 DIAPH3 DLG5 DNASE1L1 DNASE1L3 DOCK5 DPY19L1 DSG3 DUSP15 DUSP6 E2F7 ECE2 ECRG4 ECT2 EIF2AK2 EIF3G EIF4EBP1 EIF4EBP2 EMG1 EMID1 ENO1 EPHX2 EPS8 ERCC6L ESM1 F10 F3 FAM117A FAM171A1 FBLN5 FBXL16 FBXW4 FGD6 FHIT FIRRM FMN1 FN1 FNDC3B FOXN3 FRAT1 FRK FRMD5 FSCN1 FTCD FXYD1 GALR2 GALR3 GAPDH GHRL GJB2 GMIP GNA15 GNAI3 GPC3 GPR150 GPX2 GREB1L GRIA4 GTF2H3 H2AC6 HDGF HHEX HIPK2 HM13 HRH1 IDH1 IFRD1 IGF2BP2 IGFBP7 IL1A IL20RB IMPDH2 INF2 INTS15 IQGAP2 ITGA3 ITGA5 ITGB1 ITGBL1 JPT1 KANK1 KCNJ2 KCTD11 KIAA0513 KIF11 KIF14 KIF18A KIF20A KIF23 KIF2C KIF4A KLF15 KLHL13 KNTC1 KPNA4 KRAS KRT19 KRT6A KRT7 LAMA3 LAMA4 LAMB3 LAMC2 LDHA LDLRAP1 LGALS4 LIPE LMF1 LMO3 LMO4 LONRF2 LOX LOXL2 LRRC8A LRRFIP1 LYPD3 LYZ MAD2L2 MAGED2 MAP2K1 MASTL MATN3 MCFD2 MCM10 MCM4 MED9 MET MLYCD MMP14 MOAP1 MT2A MUC16 MUCL3 MXI1 MYEOV MYL6 MYO15A N4BP2L1 NAB1 NCAPD2 NCAPG2 NCAPH NCOA3 NDE1 NDRG2 NEK2 NFIA NGB NMNAT3 NOSTRIN NPC1 NPY NR0B2 NRIP3 NT5E NT5M NUDT16 NUP37 NUP85 NUSAP1 ODAM ODF2L OGN OLFM1 OXER1 PAK2 PANX2 PARP4 PATL1 PBK PBLD PBX1 PCCB PCGF6 PDCD4 PDE3B PDLIM7 PERP PGK1 PHF10 PHLDA1 PKM PLA2G4A PLAG1 PLAU PLOD2 PLXNB2 POFUT4 POLQ PRC1 PRPS2 PRRG1 PSMD11 PTGER2 PTGES PTGES3 PTH1R PTPN14 PTPRE PXMP2 RAB10 RABEP1 RACGAP1 RAD51AP1 RAI14 RAP1GAP RBM5 RCAN2 REEP3 RETREG1 RFX5 RHBDD3 RHOF RND3 RNF213 RPL3 RPN1 S100A16 S100A2 SACK1A SACK1B SACK1D SAFB2 SAMD12 SBNO2 SCAMP5 SCARA5 SCARF1 SCEL SEC63 SELENOP SELENOW SEMA3C SEMA6C SETD1B SGMS1 SHISA2 SINHCAF SLC12A2 SLC16A11 SLC16A6 SLC20A1 SLC22A17 SLC25A20 SLC2A8 SLC34A3 SLC38A5 SLC39A10 SLC44A2 SLC45A2 SMC4 SMS SND1 SNRPB SNRPG SP1 SPCS3 SPIN4 SPINT2 SSBP2 ST3GAL1 ST6GALNAC1 STC1 STC2 STK11 TAP1 TAX1BP1 TBKBP1 TBXA2R TCEA3 TENT5C TFAP2A TGFBI TGM2 TIMELESS TMC6 TMED10 TMEM44 TMEM59L TMEM80 TMEM97 TMOD3 TMPRSS3 TMT1A TNFRSF10D TOP2A TPD52L2 TPI1 TPSG1 TPX2 TREM1 TRIP10 TSPAN7 TTC28 TTK TWIST1 UBA5 UBA6 UBAC2 UBE2S UBE2T UBE4B UNC119B UPP1 USF2 USH1C VASP VCL WDFY2 WDTC1 WNT10B WNT7A XAF1 ZBED2 ZDHHC20 ZFP28 ZFP3 ZFPM1 ZMYM1 ZNF185 ZNF189 ZNF230 ZNF689 ZNF76 ZNF839 ZSCAN2 ZWILCH ZWINT
Column: jciinsight-10-174264-s248.xlsx-Table_S10a-Table_S10a_Consistent_genes_that_predicted_overall_survival_in_PDAC_datasets

Genes (1631): A1BG A1CF ABAT ABCA12 ABCA5 ABCA8 ABHD14B ABHD8 ABI1 ABI3 ABRAXAS2 ACACB ACADM ACAT1 ACO1 ACOT9 ACOX2 ACSL5 ACSS1 ACTB ACTL6A ACTL6B ACTN1 ACTN4 ACTR2 ACVR1B ADAM10 ADAM17 ADAM22 ADAM28 ADAM9 ADAMTSL3 ADCY5 ADCY9 ADM ADORA2B ADRA1A ADRA1D ADRB1 AFAP1 AFF1 AFMID AGBL3 AGPS AGR3 AHNAK2 AHSA1 ALAD ALDH1A1 ALDH5A1 ALDH9A1 ALDOA ALG9 AMBP AMBRA1 AMIGO1 AMIGO2 ANGEL1 ANKLE2 ANKRD22 ANKRD33 ANKRD46 ANKRD50 ANKRD53 ANLN ANO1 ANO5 ANXA1 ANXA2 ANXA5 AP2B1 APBB1 APC2 APLP1 APOBEC3C APOL1 APPL1 AQP9 ARAP3 AREG ARF4 ARF6 ARFIP2 ARHGAP11A ARHGAP21 ARHGAP24 ARHGAP26 ARHGEF3 ARHGEF4 ARID3A ARL4C ARL8B ARMC5 ARPC2 ARPC3 ARPC5L ARRB1 ARRDC2 ARVCF ASAP1 ASAP2 ASB16 ASPH ASPM ASTN2 ATAD2 ATF4 ATG2B ATG4D ATL3 ATMIN ATP10A ATP11B ATP1A2 ATP2A3 ATP2C1 ATP5MG ATP6V0D2 ATP6V1D ATPAF1 ATXN10 AURKA AZGP1 B3GALNT2 B3GNT3 B3GNT5 B4GALT5 BACE2 BACH2 BAIAP3 BARD1 BAX BCAM BCAR3 BCAS1 BCKDK BCL11A BCL2 BCL2L13 BCL2L15 BCL9L BCLAF3 BEGAIN BHLHE23 BHLHE40 BIK BKGD BLM BMAL2 BMP4 BMPR2 BNIP3 BPNT1 BRCA1 BRF1 BRIP1 BST1 BTBD10 BTD BTG2 BTN2A2 BUB1 BUB1B BUD31 BZW1 C14orf119 C16orf89 C1QL1 C2CD3 C2CD4B C5orf46 C6orf89 C7 CA11 CAB39 CABP1 CACHD1 CACNA1I CACNB4 CADM4 CADPS CALML4 CALU CAMK2N1 CAMK2N2 CAMKK1 CANT1 CAPN1 CAPN5 CAPN9 CAPRIN2 CASK CASKIN1 CASKIN2 CAST CBFB CBX1 CBX3 CBX6 CBX7 CCDC116 CCDC25 CCN6 CCNA2 CCNB1 CCNB2 CCND2 CCNG1 CCNG2 CD109 CD276 CD2AP CD300A CD36 CD59 CD9 CDA CDC20 CDC6 CDC7 CDCA4 CDCA7 CDH13 CDH18 CDH2 CDH22 CDH3 CDK1 CDKN2B CDKN3 CDNF CDO1 CDYL2 CEBPA CECR2 CELF4 CELSR1 CEMIP2 CENPE CENPF CENPI CENPK CENPN CEP135 CEP55 CEP68 CEP97 CETN2 CFAP410 CFL1 CFTR CHAD CHEK1 CHMP1B CHN2 CHRD CHRM3 CHRNA4 CHST11 CIP2A CIRBP CIZ1 CKAP2 CKAP2L CKAP5 CKS1B CKS2 CLDN18 CLDN2 CLDN3 CLDN5 CLEC4A CLEC5A CLEC7A CLIP4 CLRN3 CLU CLYBL CMKLR2 CMTM6 CMTM8 CNFN CNIH4 CNNM3 CNNM4 CNOT6 COL11A1 COL12A1 COL16A1 COL17A1 COL4A3 COL7A1 COMMD10 COP1 COPS7A CORIN CORO2A COXFA4L3 CP CPAP CPEB3 CPOX CRACD CRAMP1 CREG2 CRELD2 CRY2 CSNK1A1 CST2 CST6 CSTB CSTF2 CTDSPL CTNNA1 CTNNA2 CTNND2 CTSC CTSE CTSF CTSG CTSS CUTA CXCL12 CXCL16 CXXC1 CXorf38 CYB561D1 CYB5D1 CYB5R2 CYP2C18 CYP2C9 CYP2S1 CYP4V2 CYP7B1 CYTH1 DACT1 DAP DAPP1 DBF4 DCBLD1 DCBLD2 DCDC2 DCTN4 DCTN5 DDAH2 DDC DDX60 DDX60L DENND3 DEPDC1 DEPDC1B DERL2 DEXI DHCR7 DHRS9 DHTKD1 DHX8 DIAPH3 DIP2B DIRAS1 DIS3 DIS3L DKK1 DLG2 DLG5 DLGAP5 DNAJA4 DNAJC3 DNAJC9 DNASE1L1 DNASE1L3 DNMT1 DOCK5 DOCK9 DOK6 DOP1B DPEP1 DPM3 DPP10 DPP3 DPY19L1 DRD2 DSCC1 DSG3 DSN1 DTL DTNA DTX3L DUS4L DUSP11 DUSP15 DUSP26 DUSP6 DYNC1I2 DYNC2H1 DYNC2I1 DYNLT3 DZIP1 E2F7 E2F8 ECE2 ECRG4 ECT2 EEF1D EFNB2 EFR3A EGLN3 EIF2A EIF2AK2 EIF3G EIF3J EIF4A3 EIF4E2 EIF4EBP1 EIF4EBP2 EIF6 ELAC1 ELAPOR1 ELK3 ELL2 ELOC EMB EMG1 EMID1 EML6 EMP2 EMP3 ENO1 ENO2 ENTPD1 ENTPD3 EPB41 EPB41L1 EPHA2 EPHX1 EPHX2 EPHX4 EPM2A EPS8 EPSTI1 ERAP2 ERCC6L EREG ERN1 ESCO1 ESM1 EXOC6B EXOSC6 F10 F3 F5 FAAH FABP3 FADD FAHD2A FAM107A FAM111A FAM111B FAM117A FAM120C FAM149A FAM162B FAM171A1 FAM174C FAM181B FAM32A FAM3B FAM3D FAM53C FAM91A1 FANCA FANCD2 FANCI FAR2 FAS FBLN5 FBXL16 FBXL17 FBXL2 FBXL3 FBXO9 FBXW4 FCN2 FERMT1 FERMT3 FGD6 FGFBP1 FHDC1 FHIT FIRRM FITM1 FKBP10 FKBP2 FLNB FMN1 FMNL2 FN1 FNDC3A FNDC3B FOXB1 FOXE3 FOXL1 FOXM1 FOXN3 FOXQ1 FRAT1 FREM1 FRK FRMD5 FRMD6 FSCN1 FTCD FUT2 FXYD1 FXYD3 FYTTD1 FZD9 G6PC3 GABARAP GABARAPL1 GAD2 GALK1 GALNT6 GALNT9 GALR2 GALR3 GALT GAPDH GAS2L3 GATA3 GATM GCGR GCNT4 GDI1 GEN1 GFI1 GFUS GGA2 GGT6 GHRL GINS3 GIPC2 GJB2 GJB3 GJB6 GJD4 GLA GLYCTK GMIP GNA15 GNAI3 GNE GNG7 GNPTAB GOPC GPATCH2 GPC3 GPD1L GPHA2 GPHN GPR150 GPR27 GPR3 GPR37L1 GPR87 GPRC5A GPSM2 GPX2 GRAMD2B GREB1L GRIA4 GSDMB GSK3A GSTA1 GSTA4 GSTO1 GTF2H3 GUCY1A2 GYG1 GYPC H1-5 H2AC6 H2BC21 H2BC5 HADHA HAVCR1 HBQ1 HBZ HCCS HCN1 HDGF HDHD2 HDIP1 HELLS HEPACAM2 HERC6 HES6 HEYL HHEX HHLA1 HINT2 HIP1R HIPK2 HK2 HLF HM13 HMGB2 HMGCR HMGXB4 HMMR HNRNPAB HOMER3 HOOK1 HPGD HRH1 HS6ST1 HSD11B1L HSD17B8 HSF2BP HSF4 HSP90AA1 HSPB8 HTATIP2 HTRA4 IBSP IDH1 IDS IFI44 IFI44L IFIT1 IFIT2 IFITM1 IFNGR2 IFRD1 IFT54 IFT56 IGBP1 IGF2BP2 IGFALS IGFBP5 IGFBP7 IL11RA IL1A IL20RB IL27 IL2RA IL4R IL6ST IMPA2 IMPDH2 INA INF2 ING5 INPP4B INSIG1 INSL3 INSYN1 INTS15 INTS6 IP6K3 IPO5 IQCN IQGAP1 IQGAP2 IRAG2 IRAK2 IRAK3 IRS1 ISG15 ISG20L2 ISOC1 ITCH ITFG2 ITGA3 ITGA5 ITGAM ITGB1 ITGB4 ITGB5 ITGBL1 JMJD8 JPT1 KANK1 KAT2B KCNA10 KCNA2 KCNAB1 KCNE3 KCNH2 KCNH6 KCNIP2 KCNJ2 KCNK17 KCNN4 KCNQ2 KCTD10 KCTD11 KCTD17 KCTD5 KDM2A KDM3A KIAA0513 KIF11 KIF12 KIF14 KIF15 KIF18A KIF20A KIF23 KIF2C KIF4A KIFC3 KL KLF15 KLF16 KLF5 KLHDC2 KLHDC9 KLHL13 KLHL3 KLHL6 KLK1 KLK10 KNTC1 KPNA1 KPNA2 KPNA4 KRABD3 KRAS KRT15 KRT18 KRT19 KRT6A KRT6B KRT7 KYNU LACTB LACTB2 LAMA3 LAMA4 LAMB3 LAMC2 LASP1 LAYN LBH LCN6 LDHA LDHB LDLRAP1 LEMD1 LEO1 LETM2 LETMD1 LGALS1 LGALS2 LGALS4 LIF LIFR LIMA1 LIPE LIPG LMF1 LMNB1 LMNB2 LMO1 LMO3 LMO4 LMO7 LONRF2 LOX LOXL2 LPCAT1 LRIG1 LRP3 LRP6 LRRC15 LRRC2 LRRC31 LRRC36 LRRC7 LRRC8A LRRFIP1 LRRN3 LSM8 LYN LYPD3 LYRM1 LYZ MACROD1 MAD2L1 MAD2L2 MAGED2 MAGEE1 MALL MAN2A1 MAN2A2 MANBAL MAP1LC3A MAP2K1 MAP3K2 MAP4K5 MAPK6 MAPK8IP2 MAPK9 MAPT MARCHF8 MASTL MATN3 MBIP MBOAT2 MCF2L MCFD2 MCM10 MCM2 MCM4 MCM6 MCM8 MED1 MED12 MED9 MEIS1 MELK MESP1 MET MFGE8 MFSD6 MFSD6L MGLL MIB2 MICA MICALL2 MINDY1 MKI67 MLXIP MLYCD MMP12 MMP14 MMP28 MMP7 MMP9 MNAT1 MNX1 MOAP1 MOCOS MOCS2 MPHOSPH6 MPI MPP7 MPZL1 MPZL2 MRPL45 MSH2 MSLN MT2A MT3 MTUS1 MTUS2 MUC13 MUC15 MUC16 MUC4 MUC7 MUCL3 MVP MXD1 MXI1 MYBBP1A MYEOV MYL6 MYLIP MYO15A MYO1D MYO7A MYOD1 MYOF MYOM1 N4BP1 N4BP2L1 NAB1 NAGLU NALF2 NAP1L2 NARF NCAPD2 NCAPG NCAPG2 NCAPH NCF2 NCK1 NCOA1 NCOA3 NDE1 NDRG1 NDRG2 NDUFAF2 NEDD1 NEK2 NET1 NEU4 NFE2L3 NFIA NGB NGFR NHS NIF3L1 NIPSNAP2 NKIRAS2 NKX2-5 NLK NLN NMNAT3 NMU NOD1 NOD2 NOSTRIN NOVA1 NPC1 NPR1 NPY NQO1 NR0B2 NR1I2 NR3C2 NR5A2 NRG2 NRG3 NRIP3 NRP2 NSDHL NSF NSG2 NT5DC1 NT5E NT5M NTN1 NTRK2 NUDT16 NUDT9 NUF2 NUFIP2 NUP107 NUP205 NUP37 NUP62CL NUP85 NUPR1 NUSAP1 NXNL1 OAF OAS3 OASL ODAM ODF2L OGDHL OGN OLFM1 OLFM2 OLFML2B OLR1 ORMDL2 OS9 OSBPL10 OSGIN2 OSMR OTUD7A OXER1 OXR1 P2RY2 PACSIN2 PAFAH1B2 PAICS PAK2 PALB2 PANX2 PAPOLA PARM1 PARN PARP14 PARP3 PARP4 PATL1 PAX4 PBK PBLD PBX1 PCCB PCDH7 PCDHB5 PCGF3 PCGF6 PCLAF PCMTD1 PCSK1 PCSK6 PDCD10 PDCD4 PDE10A PDE3B PDE8A PDGFD PDIA2 PDIK1L PDK4 PDLIM7 PDX1 PEBP1 PEBP4 PERP PEX11B PFKP PGK1 PGM3 PGPEP1 PGRMC2 PHACTR2 PHACTR3 PHB2 PHF10 PHF19 PHF7 PHLDA1 PHPT1 PHYHIPL PID1 PIGL PIGP PIK3C2B PIP5KL1 PKDCC PKM PKNOX2 PLA2G15 PLA2G4A PLAAT3 PLAAT5 PLAG1 PLAT PLAU PLBD1 PLCB1 PLCL2 PLEC PLEK2 PLEKHA5 PLEKHM1 PLIN3 PLIN4 PLK4 PLOD2 PLS3 PLXNB2 PMAIP1 PMEPA1 PNPLA7 PNRC1 POF1B POFUT4 POLE2 POLQ POLR1D POLR1E POLR3H POMC POMT1 PON2 PON3 POSTN POU6F1 PPFIA1 PPFIA2 PPIC PPME1 PPP1R10 PPP1R1A PPP1R3F PPP4C PPP4R1 PPP6C PRC1 PRDM1 PRDM11 PRDX2 PRDX3 PRIM2 PRIMA1 PRKCD PRKCI PROX1 PRPF40A PRPS2 PRR13 PRRG1 PRRG4 PRX PSAT1 PSMA4 PSMB9 PSMD1 PSMD11 PSMD14 PSMD4 PSMD6 PSMD7 PSPC1 PTGER2 PTGER4 PTGES PTGES3 PTGR3 PTH1R PTHLH PTK6 PTK7 PTPN12 PTPN14 PTPRE PTPRN PTPRN2 PTTG1 PWWP3B PXDN PXMP2 RAB10 RAB11A RAB11FIP3 RAB26 RAB27B RAB3A RABEP1 RABGAP1L RAC1 RACGAP1 RAD21 RAD51AP1 RAD54B RAD54L RAI14 RALB RALBP1 RAMP3 RAP1B RAP1GAP RAPH1 RASA1 RASAL2 RASIP1 RBBP5 RBM41 RBM43 RBM5 RBMS2 RCAN2 RDH12 REEP1 REEP2 REEP3 REEP4 RELB RETREG1 REV3L REXO2 RFC1 RFTN1 RFX5 RGS16 RHBDD3 RHBDF1 RHBDL3 RHOF RIGI RILP RIMBP2 RIMS4 RIN2 RIPK2 RIT1 RNASE1 RNASEH2C RNASEL RND3 RNF128 RNF149 RNF167 RNF19B RNF213 RNF24 RNF38 RNMT ROPN1L RORC RP2 RPAP2 RPE RPGRIP1L RPL10L RPL15 RPL22 RPL29 RPL3 RPL39L RPL7 RPN1 RPS9 RRAD RSAD2 RUNDC3B S100A10 S100A13 S100A16 S100A2 S1PR2 SACK1A SACK1B SACK1D SAE1 SAFB2 SALL2 SAMD12 SAMD9 SARDH SASS6 SBNO2 SCAMP5 SCAPER SCARA5 SCARF1 SCCPDH SCEL SCN4B SEC14L2 SEC23B SEC61A1 SEC61B SEC63 SECISBP2 SELENOP SELENOW SEM1 SEMA3C SEMA3G SEMA6A SEMA6C SEMA6D SERINC3 SERP1 SERPINA1 SERPINB3 SERPINB4 SERPINB5 SERPINB7 SERPINH1 SESTD1 SETBP1 SETD1B SEZ6 SF1 SFRP1 SFRP5 SFXN1 SFXN2 SGIP1 SGMS1 SGMS2 SGSH SGSM1 SGSM2 SH2D4A SH3BGRL3 SHC2 SHCBP1 SHISA2 SHISA9 SIGLEC11 SINHCAF SIRT2 SIRT3 SIX5 SKAP1 SLC12A2 SLC13A3 SLC16A1 SLC16A10 SLC16A11 SLC16A5 SLC16A6 SLC17A7 SLC1A4 SLC20A1 SLC22A17 SLC22A3 SLC25A13 SLC25A20 SLC25A22 SLC25A34 SLC25A35 SLC25A4 SLC25A42 SLC2A1 SLC2A2 SLC2A8 SLC30A7 SLC34A3 SLC35C1 SLC35F2 SLC37A1 SLC38A10 SLC38A5 SLC38A6 SLC39A10 SLC39A11 SLC39A3 SLC39A5 SLC39A8 SLC44A1 SLC44A2 SLC44A4 SLC45A2 SLC48A1 SLC4A4 SLC5A2 SLC6A6 SLC9A1 SLC9A2 SLCO4A1 SLFN13 SLFN5 SLK SMAD3 SMARCA4 SMC4 SMS SNAP23 SND1 SNRPB SNRPD1 SNRPG SNTG1 SNX27 SNX3 SNX7 SOCS1 SOCS2 SOCS7 SORBS3 SOX15 SOX3 SOX4 SP1 SP140L SPACA3 SPAG5 SPAST SPATA2L SPATS2L SPCS3 SPIN4 SPINT2 SPOCD1 SPOCK1 SPPL2B SPRN SPRR1B SPRYD3 SPTB SPTBN4 SQOR SRBD1 SRI SRP19 SRP72 SRPRB SRPX SSBP2 SSTR3 ST3GAL1 ST3GAL4 ST6GALNAC1 ST6GALNAC6 STAMBPL1 STARD4 STARD7 STAT1 STC1 STC2 STEAP2 STK11 STK38 STK4 STK40 STX4 STXBP1 STXBP6 SUCNR1 SULF2 SULT1C2 SUN1 SYBU SYNE1 SYNGR4 SYP SYT3 SYT5 TADA2B TAF10 TAF1A TAF1C TAP1 TAP2 TARBP2 TAX1BP1 TBC1D13 TBC1D15 TBC1D2 TBC1D8 TBKBP1 TBL1XR1 TBXA2R TC2N TCEA3 TCERG1L TDRD10 TEAD3 TENT5C TERT TES TEX261 TFAP2A TFCP2L1 TFPI TGFA TGFB1 TGFB1I1 TGFBI TGFBR3 TGM2 TGOLN2 THAP7 THBS3 THEM4 THRA THSD7B TIMELESS TLE2 TM4SF1 TMC6 TMCC1 TMED10 TMED2 TMED6 TMEM132C TMEM140 TMEM175 TMEM179 TMEM184B TMEM220 TMEM44 TMEM50A TMEM54 TMEM59L TMEM62 TMEM80 TMEM97 TMOD3 TMPRSS3 TMSB10 TMT1A TMTC2 TNFAIP6 TNFRSF10D TOLLIP TOM1L2 TOP2A TOP6BL TOPBP1 TPD52L2 TPI1 TPM4 TPO TPRG1 TPSG1 TPST2 TPX2 TRADD TREM1 TRIAP1 TRIM24 TRIM44 TRIML1 TRIO TRIP10 TRIP13 TRIP4 TSC22D1 TSN TSPAN1 TSPAN5 TSPAN7 TSPAN8 TSPYL1 TSPYL2 TTC28 TTC39B TTC7A TTC7B TTC9B TTK TTLL11 TTLL5 TUBA1C TULP3 TUSC3 TWF2 TWIST1 TXN2 TXNDC15 TXNDC9 TYMS UACA UBA5 UBA6 UBAC2 UBAP2L UBC UBE2A UBE2C UBE2G2 UBE2J1 UBE2K UBE2S UBE2T UBE2Z UBE4B UBL3 UBL4A UBL7 UBN2 UBR5 UCP3 UEVLD UNC119B UPP1 USF2 USH1C USP14 USP18 USP2 USP32 UTF1 UTP6 UTRN UTS2R UXT VAMP2 VAMP3 VASP VAV1 VCL VGF VGLL1 VIPR2 VKORC1 VPS37D VPS41 VSIG1 VSNL1 WASF3 WDFY2 WDHD1 WDR25 WDR37 WDR6 WDTC1 WNK2 WNT10B WNT6 WNT7A XAF1 XKR8 XPO1 YJEFN3 YOD1 YPEL1 YWHAB YWHAZ ZBED2 ZBED3 ZBTB16 ZC3H14 ZC3HAV1 ZDBF2 ZDHHC20 ZDHHC3 ZDHHC5 ZDHHC7 ZER1 ZFP28 ZFP3 ZFPM1 ZMPSTE24 ZMYM1 ZNF10 ZNF185 ZNF189 ZNF205 ZNF211 ZNF213 ZNF230 ZNF253 ZNF302 ZNF33A ZNF33B ZNF358 ZNF365 ZNF444 ZNF446 ZNF510 ZNF524 ZNF532 ZNF580 ZNF689 ZNF696 ZNF704 ZNF747 ZNF76 ZNF839 ZNRF1 ZSCAN18 ZSCAN2 ZSWIM5 ZWILCH ZWINT
Column: jciinsight-10-174264-s248.xlsx-Table_S10a-Unnamed_1

Genes (903): ABCA12 ABI1 ABRAXAS2 ACOT9 ACSL5 ACTB ACTL6A ACTN1 ACTN4 ACTR2 ADAM10 ADAM17 ADAM22 ADAM28 ADAM9 ADM ADORA2B AFAP1 AGPS AGR3 AHNAK2 AHSA1 ALDOA AMBRA1 AMIGO2 ANKLE2 ANKRD22 ANKRD50 ANLN ANO1 ANXA1 ANXA2 ANXA5 AP2B1 APOBEC3C APOL1 AQP9 ARAP3 AREG ARF4 ARF6 ARHGAP11A ARHGAP21 ARHGAP26 ARL4C ARL8B ARPC2 ARPC3 ARPC5L ARRDC2 ASAP1 ASAP2 ASPH ASPM ATAD2 ATL3 ATP10A ATP11B ATP2C1 ATP6V0D2 ATP6V1D AURKA B3GNT3 B3GNT5 B4GALT5 BACE2 BARD1 BAX BCAR3 BCAS1 BCL2L15 BCL9L BCLAF3 BHLHE40 BIK BLM BMAL2 BMP4 BMPR2 BPNT1 BRCA1 BRIP1 BST1 BTBD10 BTN2A2 BUB1 BUB1B BUD31 BZW1 C14orf119 C2CD3 C5orf46 CAB39 CALML4 CALU CAMK2N1 CANT1 CAPN1 CAPN5 CAPN9 CAPRIN2 CASK CAST CBFB CBX1 CBX3 CCN6 CCNA2 CCNB1 CCNB2 CCNG2 CD109 CD276 CD2AP CD300A CD59 CD9 CDA CDC20 CDC6 CDC7 CDCA4 CDCA7 CDH13 CDH2 CDH3 CDK1 CDKN2B CDKN3 CDYL2 CELSR1 CEMIP2 CENPE CENPF CENPI CENPK CENPN CEP135 CEP55 CEP97 CETN2 CFL1 CHEK1 CHMP1B CHST11 CIP2A CKAP2 CKAP2L CKAP5 CKS1B CKS2 CLDN18 CLDN2 CLEC4A CLEC5A CLEC7A CLIP4 CLRN3 CMKLR2 CMTM6 CNIH4 CNNM4 CNOT6 COL11A1 COL12A1 COL16A1 COL17A1 COL7A1 COP1 COPS7A CORIN CORO2A COXFA4L3 CP CPAP CPOX CRACD CRAMP1 CREG2 CSNK1A1 CST2 CST6 CSTB CSTF2 CTDSPL CTNNA1 CTSC CTSE CTSS CXCL16 CXorf38 CYB5R2 CYP2C18 CYP2C9 CYP2S1 CYTH1 DACT1 DAPP1 DBF4 DCBLD1 DCBLD2 DCTN5 DDAH2 DDX60 DDX60L DENND3 DEPDC1 DEPDC1B DHCR7 DHRS9 DHX8 DIAPH3 DIP2B DIS3 DKK1 DLG5 DLGAP5 DNAJA4 DNAJC9 DNASE1L1 DNMT1 DOCK5 DOCK9 DOK6 DOP1B DPP3 DPY19L1 DSCC1 DSG3 DSN1 DTL DTX3L DUS4L DUSP11 DUSP6 DYNC1I2 DYNC2H1 DYNC2I1 DYNLT3 E2F7 E2F8 ECT2 EFNB2 EFR3A EGLN3 EIF2AK2 EIF4A3 EIF4E2 EIF6 ELK3 ELOC EMB EMG1 EMP2 EMP3 ENO1 ENO2 ENTPD1 EPB41L1 EPHA2 EPHX4 EPS8 EPSTI1 ERAP2 ERCC6L EREG ESCO1 ESM1 EXOC6B F3 F5 FABP3 FADD FAM111A FAM111B FAM32A FAM3D FAM91A1 FANCA FANCD2 FANCI FAR2 FAS FBXL2 FERMT1 FERMT3 FGD6 FGFBP1 FHDC1 FIRRM FKBP10 FLNB FMN1 FMNL2 FN1 FNDC3B FOXL1 FOXM1 FOXQ1 FRK FRMD5 FRMD6 FSCN1 FUT2 FXYD3 GALNT6 GAPDH GAS2L3 GATA3 GDI1 GEN1 GFUS GINS3 GJB2 GJB3 GJB6 GLA GMIP GNA15 GNAI3 GNE GNPTAB GOPC GPATCH2 GPR87 GPRC5A GPSM2 GPX2 GRAMD2B GREB1L GSDMB GSTO1 GTF2H3 H1-5 H2AC6 H2BC21 H2BC5 HAVCR1 HCCS HDGF HDIP1 HELLS HERC6 HK2 HMGB2 HMGCR HMGXB4 HMMR HNRNPAB HOMER3 HPGD HRH1 HSF2BP HSP90AA1 HTATIP2 HTRA4 IBSP IDH1 IDS IFI44 IFI44L IFIT1 IFIT2 IFITM1 IFNGR2 IFT54 IFT56 IGF2BP2 IGFBP5 IGFBP7 IL1A IL20RB IL2RA IL4R INF2 INPP4B IQGAP1 IRAK2 IRAK3 IRS1 ISG15 ISG20L2 ITCH ITGA3 ITGA5 ITGAM ITGB1 ITGB4 ITGB5 ITGBL1 JPT1 KCNE3 KCNJ2 KCNN4 KCTD10 KCTD11 KCTD5 KDM2A KDM3A KIF11 KIF14 KIF15 KIF18A KIF20A KIF23 KIF2C KIF4A KLF5 KLHL3 KLHL6 KLK10 KNTC1 KPNA1 KPNA2 KPNA4 KRAS KRT15 KRT18 KRT19 KRT6A KRT6B KRT7 KYNU LACTB LACTB2 LAMA3 LAMA4 LAMB3 LAMC2 LASP1 LAYN LBH LDHA LEMD1 LEO1 LETM2 LGALS1 LGALS4 LIF LIMA1 LIPG LMNB1 LMNB2 LMO4 LMO7 LOX LOXL2 LPCAT1 LRRC15 LRRC31 LRRC8A LRRFIP1 LSM8 LYN LYPD3 LYZ MAD2L1 MAGED2 MALL MANBAL MAP2K1 MAP3K2 MAP4K5 MAPK6 MASTL MATN3 MBIP MBOAT2 MCM10 MCM2 MCM4 MCM6 MCM8 MED1 MED12 MELK MET MFGE8 MFSD6 MGLL MICA MICALL2 MKI67 MMP12 MMP14 MMP28 MMP7 MMP9 MNAT1 MOCOS MPHOSPH6 MPZL1 MPZL2 MSH2 MSLN MUC13 MUC16 MUC4 MUCL3 MVP MXD1 MYEOV MYL6 MYO1D MYOF N4BP1 NAB1 NARF NCAPD2 NCAPG NCAPG2 NCAPH NCF2 NCK1 NCOA3 NDE1 NDRG1 NEDD1 NEK2 NET1 NFE2L3 NHS NIF3L1 NKIRAS2 NLN NMU NOD1 NOD2 NPC1 NQO1 NR1I2 NRG3 NRIP3 NRP2 NSDHL NT5E NUF2 NUFIP2 NUP107 NUP205 NUP37 NUP62CL NUP85 NUSAP1 OAS3 OASL ODAM ODF2L OLFML2B OLR1 ORMDL2 OSBPL10 OSGIN2 OSMR OXR1 P2RY2 PAFAH1B2 PAICS PAK2 PALB2 PARN PARP14 PARP3 PARP4 PATL1 PBK PCDH7 PCGF3 PCLAF PCSK6 PDCD10 PDE10A PDLIM7 PERP PEX11B PFKP PGK1 PHACTR2 PHACTR3 PHF19 PHLDA1 PIK3C2B PKDCC PKM PLA2G15 PLA2G4A PLAAT3 PLAG1 PLAT PLAU PLBD1 PLEC PLEK2 PLEKHA5 PLEKHM1 PLIN3 PLK4 PLOD2 PLS3 PLXNB2 PMAIP1 PMEPA1 POF1B POFUT4 POLE2 POLQ PON2 POSTN PPFIA1 PPFIA2 PPIC PPME1 PPP4C PPP4R1 PRC1 PRDM1 PRIM2 PRKCD PRKCI PRPF40A PRR13 PRRG1 PRRG4 PSMA4 PSMB9 PSMD1 PSMD11 PSMD14 PSMD4 PSMD7 PSPC1 PTGER2 PTGES PTGES3 PTHLH PTK6 PTK7 PTPN12 PTPN14 PTPRE PTTG1 PXDN RAB10 RAB11A RAB27B RABGAP1L RAC1 RACGAP1 RAD21 RAD51AP1 RAD54B RAD54L RAI14 RALB RALBP1 RAP1B RAPH1 RASA1 RASAL2 RBBP5 RBM41 RBM43 RBMS2 REEP3 REEP4 RELB REXO2 RFTN1 RFX5 RGS16 RHBDF1 RHOF RIGI RIN2 RIPK2 RIT1 RNASEL RND3 RNF128 RNF149 RNF19B RNF213 RNF24 RNMT RP2 RPE RPGRIP1L RPL39L RPN1 RRAD RSAD2 S100A10 S100A13 S100A16 S100A2 SACK1A SACK1B SACK1D SAE1 SAMD12 SAMD9 SASS6 SBNO2 SCCPDH SCEL SEC14L2 SELENOW SEM1 SEMA3C SERINC3 SERPINA1 SERPINB3 SERPINB4 SERPINB5 SERPINB7 SERPINH1 SESTD1 SFXN1 SGIP1 SGMS2 SH2D4A SH3BGRL3 SHCBP1 SHISA2 SINHCAF SKAP1 SLC12A2 SLC16A1 SLC16A5 SLC16A6 SLC20A1 SLC22A3 SLC25A13 SLC2A1 SLC30A7 SLC35C1 SLC35F2 SLC37A1 SLC38A6 SLC39A10 SLC39A11 SLC44A1 SLC44A2 SLC44A4 SLC6A6 SLC9A1 SLC9A2 SLCO4A1 SLFN13 SLFN5 SLK SMAD3 SMARCA4 SMC4 SMS SNAP23 SNRPB SNRPD1 SNRPG SNX27 SNX7 SOX4 SP1 SP140L SPAG5 SPAST SPATS2L SPIN4 SPINT2 SPOCD1 SPOCK1 SPRR1B SQOR SRI ST3GAL1 ST3GAL4 ST6GALNAC1 STAMBPL1 STARD4 STAT1 STC1 STEAP2 STK38 STK4 STX4 SUCNR1 SULF2 SULT1C2 SUN1 TAF1A TAP1 TAP2 TAX1BP1 TBC1D2 TBL1XR1 TEAD3 TES TFAP2A TFCP2L1 TFPI TGFA TGFB1 TGFB1I1 TGFBI TGM2 TGOLN2 THBS3 THSD7B TIMELESS TM4SF1 TMC6 TMCC1 TMEM140 TMEM184B TMEM44 TMEM50A TMEM54 TMEM62 TMOD3 TMPRSS3 TMSB10 TMTC2 TNFAIP6 TNFRSF10D TOP2A TOP6BL TOPBP1 TPD52L2 TPI1 TPM4 TPRG1 TPX2 TRADD TREM1 TRIO TRIP10 TRIP13 TRIP4 TSC22D1 TSN TSPAN1 TSPAN5 TSPAN8 TTC39B TTC7A TTK TTLL5 TUBA1C TULP3 TWF2 TWIST1 TXNDC9 TYMS UACA UBA6 UBAC2 UBAP2L UBC UBE2A UBE2C UBE2K UBE2S UBE2T UBE2Z UBR5 UEVLD UPP1 USH1C USP14 USP18 USP32 UTP6 VAMP3 VASP VAV1 VCL VGLL1 VPS41 VSIG1 VSNL1 WDHD1 WNT7A XAF1 XPO1 YOD1 YWHAB YWHAZ ZBED2 ZC3HAV1 ZDHHC20 ZDHHC3 ZDHHC5 ZDHHC7 ZMPSTE24 ZMYM1 ZNF185 ZNF211 ZNF230 ZNF365 ZNF532 ZNRF1 ZWILCH ZWINT
Column: jciinsight-10-174264-s248.xlsx-Table_S10a-Unnamed_2

Paper: PMC11949049 (part 10 of 12)
